Source: Rummagene, which extracts columns of genes from supplementary tables. Genes are given as human symbols even where the study used another organism, and not in the table's order.

Genes (9): COL5A1, FOXO1, LOX, ZNF469, HGF, BANP, VSX1, SOD1, PDGFRA
Column: v1.xml-Table_4-Gene

Paper: PMC6235698
